Paper: PMC9314667 (part 1 of 6)
Source: Rummagene, which extracts columns of genes from supplementary tables. Genes are given as human symbols even where the study used another organism, and not in the table's order.

Column: Table_2.xlsx-Integrate-Ligand
Caption: supported by at least two resources for subsequent analysis (35–39) ( Figure S1A , **Table S2**)  Ligand-receptor resources  Click here for additional data file
Genes (775): A2M AANAT ACE ACTR2 ADA ADAM10 ADAM12 ADAM15 ADAM17 ADAM2 ADAM23 ADAM28 ADAM9 ADCYAP1 ADIPOQ ADM ADM2 AFDN AGRN AGRP AGT AHSG ALB ALOX5AP AMELX AMELY AMH ANGPT1 ANGPT2 ANGPT4 ANGPTL1 ANGPTL2 ANGPTL3 ANGPTL4 ANOS1 ANXA1 APLN APOA1 APOA2 APOA4 APOB APOC1 APOC2 APOC3 APOC4 APOD APOE APP AREG ARF1 ARPC5 ARTN ASIP AVP AZGP1 B2M BCAN BDNF BGN BMP10 BMP15 BMP2 BMP3 BMP4 BMP5 BMP6 BMP7 BMP8A BMP8B BSG BST1 BST2 BTC BTLA C1QA C1QB C1QTNF1 C1QTNF5 C3 C4A C4B C4BPA C5 C6orf15 CALCA CALCB CALM1 CALM2 CALM3 CALR CAMP CCK CCL1 CCL11 CCL13 CCL14 CCL15 CCL16 CCL17 CCL18 CCL19 CCL2 CCL20 CCL21 CCL22 CCL23 CCL24 CCL25 CCL26 CCL27 CCL28 CCL3 CCL3L1 CCL3L3 CCL4 CCL5 CCL7 CCL8 CCN1 CCN2 CD14 CD160 CD200 CD24 CD274 CD34 CD40LG CD55 CD58 CD59 CD5L CD6 CD70 CD80 CD86 CD99 CDH1 CEACAM1 CEACAM5 CEL CELA3B CFAP276 CFC1 CFH CGA CGB3 CGN CHAD CKLF CLCF1 CLEC2A CLEC2B CLEC3A CNTF CNTN2 CNTN4 COL11A1 COL14A1 COL16A1 COL18A1 COL1A1 COL1A2 COL2A1 COL3A1 COL4A1 COL4A2 COL4A3 COL4A4 COL4A5 COL4A6 COL5A1 COL5A2 COL5A3 COL6A1 COL6A2 COL6A3 COL7A1 COL8A1 COL9A1 COL9A2 COL9A3 COLQ COMP CORT CP CPAMD8 CRH CRIPTO CRP CSF1 CSF2 CSF3 CSH1 CSH2 CSHL1 CTF1 CTHRC1 CUBN CX3CL1 CXCL1 CXCL10 CXCL11 CXCL12 CXCL13 CXCL16 CXCL2 CXCL3 CXCL5 CXCL6 CXCL8 CXCL9 DCN DEFB1 DEFB103A DEFB103B DEFB106A DEFB4A DEFB4B DHH DKK1 DKK2 DLK1 DLK2 DLL1 DLL3 DLL4 DMP1 DSC1 DSC2 DSC3 DSCAM DSPP DUSP18 EBI3 ECM1 EDA EDIL3 EDN1 EDN2 EDN3 EFEMP1 EFEMP2 EFNA1 EFNA2 EFNA3 EFNA4 EFNA5 EFNB1 EFNB2 EFNB3 EGF EGFL8 EPGN EPO EREG F10 F11 F12 F13A1 F2 F7 F8 F9 FABP5 FADD FARP2 FASLG FAT4 FBLN1 FBLN2 FBN1 FCN2 FGA FGB FGF1 FGF10 FGF11 FGF12 FGF13 FGF14 FGF16 FGF17 FGF18 FGF19 FGF2 FGF20 FGF21 FGF22 FGF23 FGF3 FGF4 FGF5 FGF6 FGF7 FGF8 FGF9 FGG FGL1 FIRRM FLT3LG FN1 FSHB FST FYN GAD1 GAL GALP GAS6 GAST GC GCG GDF1 GDF10 GDF11 GDF2 GDF5 GDF6 GDF7 GDF9 GDNF GH1 GH2 GHRH GHRL GIP GNAI2 GNAS GNB3 GNRH1 GNRH2 GPC3 GPHA2 GPI GREM1 GRP GSTP1 GUCA2A GUCA2B GZMB HAS2 HBEGF HCRT HDC HEBP1 HGF HHIPL2 HLA-A HLA-B HLA-C HLA-E HLA-G HMGB1 HP HPX HRAS HRG HSP90AA1 HSP90B1 HSPA1A HSPA8 HSPG2 IAPP IBSP ICAM1 ICAM2 ICAM3 ICAM4 ICAM5 ICOSLG IFNA1 IFNA10 IFNA13 IFNA14 IFNA16 IFNA17 IFNA2 IFNA21 IFNA4 IFNA5 IFNA6 IFNA7 IFNA8 IFNB1 IFNE IFNG IFNL1 IFNL2 IFNL3 IFNW1 IGF1 IGF2 IGFBP4 IGFL1 IGFL2 IGFL3 IHH IL10 IL11 IL12A IL12B IL13 IL15 IL16 IL17A IL17B IL17C IL17F IL18 IL19 IL1A IL1B IL1RN IL2 IL20 IL21 IL22 IL23A IL24 IL25 IL26 IL27 IL3 IL31 IL33 IL34 IL36A IL36B IL36G IL38 IL4 IL5 IL6 IL7 IL9 INHA INHBA INHBB INHBC INHBE INS INSL3 INSL5 IRAK4 ITGB3BP ITIH2 JAG1 JAG2 JAM3 KISS1 KITLG KLK3 KNG1 KRTAP4-12 L1CAM LACRT LAMA1 LAMA2 LAMA3 LAMA4 LAMA5 LAMB1 LAMB2 LAMB3 LAMC1 LAMC2 LAMC3 LCN1 LCN2 LEFTY1 LEFTY2 LEP LGALS1 LGALS3BP LGALS8 LGALS9 LHB LIF LIN7C LIPC LIPH LPA LPL LRP1B LRPAP1 LTA LTB LTBP1 LTBP3 LTF LUM LY6G5C LY86 LYPD3 LYZ MADCAM1 MATN1 MBL2 MDK MELTF MEPE MFAP2 MFAP5 MFGE8 MFNG MIA MICA MICB MLN MMP1 MMP12 MMP13 MMP2 MMP7 MMP9 MST1 MSTN MTMR4 MUC2 MUC7 MYOC NAMPT NCAM1 NCAN NCR3LG1 NDP NGF NID1 NID2 NLGN1 NLGN2 NLGN3 NMB NMS NMU NODAL NPB NPFF NPNT NPPA NPPB NPPC NPS NPVF NPW NPY NRG1 NRG2 NRG3 NRG4 NRTN NTF3 NTF4 NTN1 NTN3 NTN4 NTNG1 NTNG2 NTS NUCB2 NXPH1 NXPH2 NXPH3 OBP2A OLAH OLFM2 OMG ORM1 OSM OSTN OXT P4HB PAPLN PCSK9 PDAP1 PDCD1LG2 PDGFA PDGFB PDGFC PDGFD PDX1 PDYN PENK PF4 PGF PI3 PIGF PIP PKM PLA2G10 PLAT PLAU PLG PLTP PMCH PNOC PODXL PODXL2 POMC PON2 PPBP PPY PRL PRLH PRND PROC PROK1 PROK2 PROS1 PRSS23 PSAP PSEN1 PSPN PTDSS1 PTGS2 PTH PTH2 PTHLH PTMA PTN PYY QDPR QRFP RAET1E RARRES2 RBP3 RBP4 RELN REN RGMA RGMB RIMS1 RIMS2 RLN1 RLN2 RLN3 RNASE2 RPH3A RPS19 RSPO1 RSPO2 RSPO3 RSPO4 RTN4 S100A1 S100A8 S100A9 SAA1 SCGB1A1 SCGB3A1 SCGB3A2 SCT SELPLG SEMA3A SEMA3B SEMA3C SEMA3D SEMA3E SEMA3F SEMA3G SEMA4A SEMA4B SEMA4C SEMA4D SEMA4F SEMA4G SEMA5A SEMA6A SEMA6D SEMA7A SERPINA1 SERPINA7 SERPINC1 SERPINE1 SERPINE2 SERPING1 SFRP1 SFTPA1 SFTPA2 SFTPD SHANK1 SHBG SHH SLIT1 SLIT2 SLIT3 SLPI SORBS1 SOST SPINK1 SPINT1 SPON2 SPP1 SPTAN1 SPTBN2 SST ST6GAL1 SYK SYTL3 TAC1 TAC3 TAC4 TCN2 TCTN1 TF TFPI TG TGFA TGFB1 TGFB2 TGFB3 TGM2 TGS1 THBS1 THBS2 THPO TIMP1 TIMP2 TIMP3 TLN1 TNC TNF TNFRSF14 TNFRSF4 TNFSF10 TNFSF11 TNFSF12 TNFSF13 TNFSF13B TNFSF14 TNFSF15 TNFSF18 TNFSF4 TNFSF8 TNFSF9 TPH1 TRH TSHB TSLP UBA52 UCN UCN2 UCN3 ULBP2 UTS2 UTS2B VASP VCAM1 VCAN VCL VEGFA VEGFB VEGFC VEGFD VIM VIP VTN VWF WNT1 WNT11 WNT16 WNT2 WNT2B WNT3 WNT3A WNT4 WNT5A WNT7A WNT7B WNT8A WNT8B XCL1 XCL2 YARS1 ZG16B ZP3

Column: Table_2.xlsx-Integrate-Receptor
Caption: supported by at least two resources for subsequent analysis (35–39) ( Figure S1A , **Table S2**)  Ligand-receptor resources  Click here for additional data file
Genes (730): ABCA1 ACKR1 ACKR2 ACKR3 ACKR4 ACKR5 ACVR1 ACVR1B ACVR1C ACVR2A ACVR2B ACVRL1 ADCY1 ADCY7 ADCY8 ADCY9 ADCYAP1R1 ADGRB2 ADGRE2 ADGRE5 ADGRG1 ADGRL1 ADGRL2 ADGRL4 ADIPOR1 ADIPOR2 ADORA1 ADORA2B ADRA2A ADRA2B ADRB2 ADRB3 AGR2 AGTR1 AGTR2 ALCAM ALK ALOX5 AMFR AMHR2 APCDD1 APLNR APLP2 AQP1 AQP6 ART1 ASGR1 ASGR2 ASIC3 ATP1A3 ATP6AP2 ATRN AVPR1A AVPR1B AVPR2 AXL BAMBI BCAM BDKRB1 BDKRB2 BEX3 BMPR1A BMPR1B BMPR2 BOC BRS3 BTLA C3AR1 C5AR1 C5AR2 CACHD1 CACNA1C CALCR CALCRL CANX CATSPER1 CAV1 CCKAR CCKBR CCR1 CCR10 CCR2 CCR3 CCR4 CCR5 CCR6 CCR7 CCR8 CCR9 CCRL2 CD109 CD151 CD177 CD180 CD19 CD1A CD1B CD1D CD2 CD200R1 CD209 CD22 CD247 CD27 CD28 CD36 CD3D CD3G CD4 CD40 CD44 CD46 CD47 CD48 CD5 CD53 CD63 CD72 CD74 CD79A CD80 CD81 CD82 CD9 CD93 CDH10 CDH19 CDH2 CDH5 CDH6 CDH7 CDON CELSR1 CFTR CHRM1 CHRM3 CHRNA4 CLDN2 CLDN4 CLEC10A CLEC2B CLEC4M CMKLR1 CMKLR2 CNGA2 CNR1 CNTFR CNTN1 CNTNAP1 CNTNAP2 COL13A1 COL17A1 CR1 CRHR1 CRHR2 CRLF1 CSF1R CSF2RA CSF2RB CSF3R CSPG4 CTLA4 CX3CR1 CXCR1 CXCR2 CXCR3 CXCR4 CXCR5 CXCR6 DCBLD2 DCC DCHS1 DDR1 DDR2 DPP4 DRD2 DRD4 DSG1 DSG2 DYSF EDA2R EDAR EDNRA EDNRB EGFR ENG ENPEP EPHA1 EPHA10 EPHA2 EPHA3 EPHA4 EPHA5 EPHA6 EPHA7 EPHA8 EPHB1 EPHB2 EPHB3 EPHB4 EPHB6 EPOR ERAP1 ERBB2 ERBB3 ERBB4 ERG28 ESAM EZR F11R F2R F2RL1 F2RL2 F2RL3 F3 FAP FAS FCER1A FCGR1A FCGR2A FGFR1 FGFR2 FGFR3 FGFR4 FGFRL1 FLT1 FLT3 FLT4 FPR1 FPR2 FPR3 FSHR FXYD6 FZD1 FZD10 FZD2 FZD3 FZD4 FZD5 FZD6 FZD7 FZD8 FZD9 GABBR2 GALR1 GALR2 GALR3 GAS1 GCGR GFRA1 GFRA2 GFRA3 GFRA4 GHR GHRHR GHSR GIPR GJB2 GLP1R GLP2R GNRHR GP1BA GP1BB GP6 GP9 GPC1 GPC2 GPC4 GPC5 GPIHBP1 GPR135 GPR151 GPR162 GPR20 GPR37 GPR37L1 GPR39 GPR75 GPR84 GRIN2C GRIN2D GRM1 GRM3 GRM4 GRM5 GRM7 GRPR GUCY2C GUCY2D GYPE HAVCR2 HCRTR1 HCRTR2 HFE HHIP HJV HLA-F HMMR HRH1 HRH2 HRH3 HRH4 HTR1A HTR1B HTR1D HTR1E HTR1F HTR2A HTR2B HTR2C HTR4 HTR5A HTR6 HTR7 ICOS IFITM1 IFNAR1 IFNAR2 IFNGR1 IFNGR2 IFNLR1 IGF1R IGF2R IGFLR1 IL10RA IL10RB IL11RA IL12RB1 IL12RB2 IL13RA1 IL13RA2 IL15RA IL17RA IL17RB IL17RC IL17RE IL18BP IL18R1 IL18RAP IL1R1 IL1R2 IL1RAP IL1RAPL1 IL20RA IL20RB IL21R IL22RA1 IL22RA2 IL23R IL27RA IL2RA IL2RB IL2RG IL31RA IL33R IL36R IL36RN IL3RA IL4R IL5RA IL6R IL6ST IL7R IL9R INSR ITGA1 ITGA10 ITGA11 ITGA2 ITGA2B ITGA3 ITGA4 ITGA5 ITGA6 ITGA7 ITGA8 ITGA9 ITGAD ITGAE ITGAL ITGAM ITGAV ITGAX ITGB1 ITGB2 ITGB3 ITGB4 ITGB5 ITGB6 ITGB7 ITGB8 JMJD6 KCNA3 KCND1 KCND2 KCNJ10 KCNJ15 KCNJ4 KCNN4 KCNQ1 KCNQ3 KCNQ5 KDR KEL KIDINS220 KIR2DL1 KIR2DL3 KIR2DL4 KIR2DS4 KIR3DL1 KIR3DL2 KISS1R KIT KLB KLRC1 KLRC2 KLRD1 KLRF1 KLRF2 KLRG1 KLRK1 KREMEN1 KREMEN2 LAMP1 LDLR LEPR LGR4 LGR5 LGR6 LHCGR LIFR LILRA3 LILRA4 LILRB1 LILRB2 LINGO1 LMBR1L LPAR1 LPAR2 LPAR3 LPAR4 LRP1 LRP11 LRP2 LRP4 LRP5 LRP6 LRP8 LRRC4 LRRC4C LSR LTBR LY96 LYVE1 MAG MAGED1 MARCO MAS1 MC1R MC2R MC3R MC4R MC5R MCAM MCHR1 MCHR2 MERTK MET MFRP MGRN1 MIP MLNR MMP24 MOG MPL MRC2 MRGPRX1 MRGPRX2 MSN MST1R MTNR1A MTNR1B MTTP MUSK MYLK MYLK2 NCR3 NCSTN NECTIN1 NECTIN2 NECTIN3 NECTIN4 NEO1 NGFR NMBR NMUR1 NMUR2 NOTCH1 NOTCH2 NOTCH3 NOTCH4 NPBWR1 NPBWR2 NPFFR1 NPFFR2 NPR1 NPR2 NPR3 NPSR1 NPTN NPY1R NPY2R NPY4R NPY5R NRCAM NRP1 NRP2 NRSN1 NRXN1 NRXN2 NRXN3 NT5E NTRK1 NTRK2 NTRK3 NTSR1 NTSR2 OCLN OGFR OLR1 OPRD1 OPRK1 OPRL1 OPRM1 OR1E1 OR1G1 ORAI2 OSMR OXTR P2RX7 P2RY12 P2RY14 PDCD1 PDCD2 PDE1A PDE1B PDE1C PDGFRA PDGFRB PECAM1 PGAP6 PGRMC1 PHEX PILRA PLA2R1 PLAUR PLD2 PLGRKT PLPP6 PLSCR4 PLXNA1 PLXNA2 PLXNA3 PLXNA4 PLXNB1 PLXNB2 PLXNB3 PLXNC1 PLXND1 PRLHR PRLR PROCR PROKR1 PROKR2 PTCH1 PTCH2 PTGDR PTGDR2 PTGIR PTH1R PTH2R PTPRA PTPRB PTPRC PTPRD PTPRF PTPRG PTPRM PTPRS PTPRU PTPRZ1 PVR QRFPR RAMP1 RAMP2 RAMP3 RET RHAG RHBDL2 RIPK1 ROBO1 ROBO2 ROBO3 ROBO4 ROR1 ROR2 RPSA RTN4R RTN4RL1 RXFP1 RXFP2 RXFP3 RXFP4 RXRA RYK S1PR1 S1PR3 S1PR4 S1PR5 SCARB1 SCARF1 SCN10A SCN4A SCN5A SCN8A SCTR SDC1 SDC2 SDC3 SDC4 SELE SELL SELP SIGLEC10 SIRPA SIRPB1 SIRPG SLC16A2 SLC16A4 SLC17A7 SLC18A2 SLC18A3 SLC2A2 SLC37A1 SLC40A1 SLC44A5 SLC45A3 SLC5A11 SLC9C2 SMAD3 SMO SORCS3 SORL1 SORT1 SPN SSTR1 SSTR2 SSTR3 SSTR4 SSTR5 ST14 STRA6 TACR1 TACR2 TACR3 TBXA2R TEK TFR2 TFRC TGFBR1 TGFBR2 TGFBR3 THBD THY1 TIE1 TLR1 TLR2 TLR4 TLR5 TLR6 TLR7 TLR9 TMEM222 TMEM67 TMPRSS6 TNFRSF10A TNFRSF10B TNFRSF10C TNFRSF10D TNFRSF11A TNFRSF11B TNFRSF12A TNFRSF13B TNFRSF13C TNFRSF14 TNFRSF17 TNFRSF18 TNFRSF19 TNFRSF1A TNFRSF1B TNFRSF21 TNFRSF25 TNFRSF4 TNFRSF6B TNFRSF8 TNFRSF9 TNFSF4 TRADD TRAF2 TRAF3 TREM2 TRHR TRPC3 TRPC5 TSHR TSPAN1 TYRO3 TYROBP UNC5A UNC5B UNC5C UNC5D UTS2R VANGL1 VIPR1 VIPR2 VLDLR VTCN1 XCR1 ZNRF3

Column: Table_2.xlsx-Ramilowski_et_al-annotation_we_just_remain_the_LR_pairs_supported_by_literature
Caption: supported by at least two resources for subsequent analysis (35–39) ( Figure S1A , **Table S2**)  Ligand-receptor resources  Click here for additional data file
Genes (638): A2M AANAT ACE ADAM10 ADAM12 ADAM15 ADAM17 ADAM2 ADAM23 ADAM28 ADAM9 ADCYAP1 ADIPOQ ADM ADM2 AFDN AGRN AGRP AGT AHSG ALB AMELX AMELY AMH ANGPT1 ANGPT2 ANGPT4 ANGPTL1 ANGPTL3 ANOS1 ANXA1 APLN APOB APOD APOE APP AREG ARF1 ARTN ASIP AVP AZGP1 B2M BDNF BGN BMP10 BMP15 BMP2 BMP3 BMP4 BMP5 BMP6 BMP7 BST1 BTC BTLA C1QA C1QB C1QTNF1 C1QTNF5 C3 C4A C4B C4BPA C5 CALCA CALCB CALR CAMP CCK CCL1 CCL11 CCL13 CCL14 CCL15 CCL16 CCL17 CCL18 CCL19 CCL2 CCL20 CCL21 CCL22 CCL23 CCL24 CCL25 CCL26 CCL27 CCL28 CCL3 CCL3L1 CCL3L3 CCL4 CCL5 CCL7 CCL8 CCN1 CCN2 CD14 CD24 CD34 CD40LG CD55 CD5L CD70 CDH1 CEL CFH CGA CGN CHAD CLCF1 CNTF CNTN2 CNTN4 COL11A1 COL14A1 COL18A1 COL1A1 COL1A2 COL2A1 COL3A1 COL4A1 COL4A2 COL4A3 COL4A4 COL4A5 COL4A6 COL5A1 COL5A2 COL5A3 COL8A1 COL9A1 COL9A2 COL9A3 COLQ CORT CP CPAMD8 CRH CRIPTO CRP CSF1 CSF2 CSF3 CSH1 CSH2 CSHL1 CTF1 CTHRC1 CUBN CX3CL1 CXCL1 CXCL10 CXCL11 CXCL12 CXCL13 CXCL16 CXCL2 CXCL3 CXCL5 CXCL6 CXCL8 CXCL9 DCN DEFB1 DEFB103A DEFB103B DEFB4A DEFB4B DHH DKK1 DKK2 DLK1 DLK2 DLL1 DLL4 EBI3 EDA EDIL3 EDN1 EDN2 EDN3 EFEMP1 EFEMP2 EFNA1 EFNA2 EFNA3 EFNA4 EFNA5 EFNB1 EFNB2 EFNB3 EGF EPGN EPO EREG F10 F11 F12 F13A1 F2 F7 F8 F9 FASLG FAT4 FBLN1 FBLN2 FBN1 FCN2 FGA FGB FGF1 FGF10 FGF13 FGF16 FGF17 FGF18 FGF19 FGF2 FGF20 FGF21 FGF22 FGF23 FGF3 FGF4 FGF5 FGF6 FGF7 FGF8 FGF9 FGG FGL1 FLT3LG FN1 FSHB GAL GALP GAS6 GAST GCG GDF11 GDF2 GDF5 GDF6 GDF7 GDF9 GDNF GH1 GH2 GHRH GHRL GIP GNAI2 GNAS GNB3 GNRH1 GNRH2 GPC3 GPHA2 GPI GRP GSTP1 GUCA2A GUCA2B GZMB HAS2 HBEGF HCRT HEBP1 HGF HLA-A HLA-B HLA-C HLA-E HLA-G HMGB1 HP HRAS HRG HSP90AA1 HSPG2 IAPP ICAM1 ICAM2 ICAM3 ICAM4 ICAM5 IFNA1 IFNA10 IFNA13 IFNA14 IFNA16 IFNA17 IFNA2 IFNA21 IFNA4 IFNA5 IFNA6 IFNA7 IFNA8 IFNB1 IFNG IFNL1 IFNL2 IFNL3 IFNW1 IGF1 IGF2 IGFBP4 IGFL1 IGFL2 IGFL3 IHH IL10 IL11 IL12A IL12B IL13 IL15 IL16 IL17A IL17B IL17F IL18 IL19 IL1A IL1B IL1RN IL2 IL20 IL21 IL22 IL23A IL24 IL25 IL27 IL3 IL31 IL34 IL38 IL4 IL5 IL6 IL7 IL9 INHA INHBA INHBB INHBC INS INSL3 INSL5 ITGB3BP ITIH2 JAG1 JAG2 KISS1 KITLG KLK3 KNG1 KRTAP4-12 L1CAM LACRT LAMA1 LAMA2 LAMA3 LAMA5 LAMB1 LAMB2 LAMC2 LCN1 LCN2 LEFTY2 LEP LGALS3BP LHB LIF LIN7C LIPC LIPH LPA LPL LRP1B LRPAP1 LTA LTB LTBP1 LTBP3 LTF LY86 MADCAM1 MATN1 MBL2 MDK MEPE MFAP2 MFAP5 MFGE8 MFNG MIA MLN MMP1 MMP12 MMP13 MMP2 MMP7 MMP9 MST1 MSTN MUC2 MUC7 MYOC NAMPT NCAM1 NDP NGF NID1 NID2 NLGN1 NLGN2 NLGN3 NMB NMS NMU NODAL NPB NPFF NPNT NPPA NPPB NPPC NPS NPVF NPW NPY NRG1 NRG2 NRG3 NRG4 NRTN NTF3 NTF4 NTN1 NTN3 NTN4 NTNG1 NTNG2 NTS NXPH1 NXPH2 NXPH3 OBP2A OLFM2 OMG ORM1 OSM OSTN OXT PCSK9 PDAP1 PDGFA PDGFB PDGFC PDGFD PDYN PENK PF4 PGF PIGF PIP PLA2G10 PLAT PLAU PLG PLTP PMCH PNOC PODXL PODXL2 POMC PON2 PPBP PPY PRL PRLH PRND PROC PROK1 PROK2 PROS1 PRSS23 PSAP PSEN1 PSPN PTDSS1 PTGS2 PTH PTH2 PTHLH PTMA PTN PYY QRFP RAET1E RARRES2 RBP3 RBP4 RELN REN RGMA RGMB RIMS1 RIMS2 RLN1 RLN2 RLN3 RNASE2 RPH3A RPS19 RSPO1 RSPO2 RSPO3 RSPO4 RTN4 S100A8 S100A9 SAA1 SCGB1A1 SCGB3A1 SCGB3A2 SCT SELPLG SEMA3A SEMA3B SEMA3C SEMA3D SEMA3E SEMA3F SEMA3G SEMA4A SEMA4B SEMA4C SEMA4D SEMA4F SEMA4G SEMA5A SEMA6A SEMA6D SEMA7A SERPINA1 SERPINA7 SERPINC1 SERPINE1 SERPINE2 SERPING1 SFRP1 SFTPA1 SFTPA2 SHANK1 SHBG SHH SLIT1 SLIT2 SLIT3 SORBS1 SOST SPINK1 SPINT1 SPP1 SST SYTL3 TAC1 TAC3 TAC4 TCTN1 TF TFPI TG TGFA TGFB1 TGFB2 TGFB3 TGM2 THBS1 THBS2 THPO TIMP1 TIMP2 TIMP3 TNC TNF TNFSF10 TNFSF11 TNFSF12 TNFSF13 TNFSF13B TNFSF14 TNFSF15 TNFSF18 TNFSF4 TNFSF8 TNFSF9 TRH TSHB TSLP UCN UCN2 UCN3 ULBP2 UTS2 UTS2B VASP VCAM1 VCAN VEGFA VEGFB VEGFC VEGFD VIM VIP VTN VWF WNT1 WNT11 WNT2 WNT3 WNT3A WNT4 WNT5A WNT7A WNT7B XCL1 XCL2 YARS1 ZG16B ZP3

Column: Table_2.xlsx-Ramilowski_et_al-Unnamed_1
Caption: supported by at least two resources for subsequent analysis (35–39) ( Figure S1A , **Table S2**)  Ligand-receptor resources  Click here for additional data file
Genes (588): ABCA1 ACKR1 ACKR2 ACKR3 ACKR4 ACKR5 ACVR1 ACVR1B ACVR1C ACVR2A ACVR2B ACVRL1 ADCY1 ADCYAP1R1 ADGRB2 ADGRG1 ADGRL1 ADGRL2 ADIPOR1 ADIPOR2 ADORA1 ADORA2B ADRA2A ADRA2B ADRB2 ADRB3 AGR2 AGTR1 AGTR2 ALK AMFR AMHR2 APCDD1 APLNR APLP2 AQP1 ART1 ASGR1 ASGR2 ATP1A3 ATP6AP2 ATRN AVPR1A AVPR1B AVPR2 AXL BAMBI BCAM BDKRB1 BDKRB2 BEX3 BMPR1A BMPR1B BMPR2 BOC BRS3 C3AR1 C5AR1 C5AR2 CACNA1C CALCR CALCRL CANX CATSPER1 CAV1 CCKAR CCKBR CCR1 CCR10 CCR2 CCR3 CCR4 CCR5 CCR6 CCR7 CCR8 CCR9 CCRL2 CD151 CD177 CD180 CD19 CD1A CD1B CD27 CD28 CD36 CD4 CD40 CD44 CD46 CD47 CD5 CD53 CD63 CD72 CD74 CD79A CD81 CD82 CD9 CD93 CDH10 CDH5 CDH7 CDON CELSR1 CFTR CHRM1 CHRM3 CLDN2 CLDN4 CLEC4M CMKLR1 CMKLR2 CNR1 CNTFR CNTN1 CNTNAP1 CNTNAP2 COL13A1 CR1 CRHR1 CRHR2 CRLF1 CSF1R CSF2RA CSF2RB CSF3R CSPG4 CX3CR1 CXCR1 CXCR2 CXCR3 CXCR4 CXCR5 CXCR6 DCBLD2 DCC DCHS1 DDR1 DDR2 DPP4 DRD2 DYSF EDA2R EDAR EDNRA EDNRB EGFR ENG EPHA1 EPHA2 EPHA3 EPHA4 EPHA5 EPHA6 EPHA7 EPHA8 EPHB1 EPHB2 EPHB3 EPHB4 EPHB6 EPOR ERBB2 ERBB3 ERBB4 ERG28 F11R F2R F2RL1 F2RL2 F2RL3 F3 FAP FAS FCER1A FCGR1A FGFR1 FGFR2 FGFR3 FGFR4 FGFRL1 FLT1 FLT3 FLT4 FPR1 FPR2 FPR3 FSHR FXYD6 FZD1 FZD10 FZD2 FZD3 FZD4 FZD5 FZD6 FZD7 FZD8 FZD9 GALR1 GALR2 GALR3 GCGR GFRA1 GFRA2 GFRA3 GFRA4 GHR GHRHR GHSR GIPR GLP1R GLP2R GNRHR GP1BA GP9 GPC1 GPC4 GPC5 GPIHBP1 GPR135 GPR151 GPR37 GPR37L1 GPR39 GPR75 GRIN2C GRIN2D GRM1 GRM5 GRPR GUCY2C GUCY2D HCRTR1 HCRTR2 HFE HHIP HJV HLA-F HMMR HRH4 HTR2A HTR2C HTR6 IFNAR1 IFNAR2 IFNGR1 IFNGR2 IFNLR1 IGF1R IGF2R IGFLR1 IL10RA IL10RB IL11RA IL12RB1 IL12RB2 IL13RA1 IL13RA2 IL15RA IL17RA IL17RB IL17RC IL18R1 IL18RAP IL1R1 IL1R2 IL1RAP IL1RAPL1 IL20RA IL20RB IL21R IL22RA1 IL22RA2 IL23R IL27RA IL2RA IL2RB IL2RG IL31RA IL36R IL3RA IL4R IL5RA IL6R IL6ST IL7R IL9R INSR ITGA1 ITGA10 ITGA11 ITGA2 ITGA2B ITGA3 ITGA4 ITGA5 ITGA6 ITGA7 ITGA8 ITGA9 ITGAD ITGAE ITGAL ITGAM ITGAV ITGAX ITGB1 ITGB2 ITGB3 ITGB4 ITGB5 ITGB6 ITGB7 ITGB8 JMJD6 KCNA3 KCND1 KCND2 KCNJ10 KCNJ15 KCNJ4 KDR KEL KIR2DL1 KIR2DL3 KIR2DL4 KIR2DS4 KIR3DL1 KIR3DL2 KISS1R KIT KLB KLRC1 KLRC2 KLRD1 KLRK1 KREMEN1 KREMEN2 LAMP1 LDLR LEPR LGR4 LGR5 LGR6 LHCGR LIFR LILRA3 LILRB1 LILRB2 LINGO1 LMBR1L LPAR1 LPAR2 LPAR3 LPAR4 LRP1 LRP11 LRP2 LRP4 LRP5 LRP6 LRP8 LRRC4 LRRC4C LSR LTBR MAG MARCO MAS1 MC1R MC2R MC3R MC4R MC5R MCAM MCHR1 MCHR2 MERTK MET MFRP MLNR MMP24 MPL MRGPRX1 MRGPRX2 MST1R MTNR1A MTNR1B MUSK NCSTN NECTIN1 NECTIN2 NECTIN3 NECTIN4 NEO1 NGFR NMBR NMUR1 NMUR2 NOTCH1 NOTCH2 NOTCH3 NOTCH4 NPBWR1 NPBWR2 NPFFR1 NPFFR2 NPR1 NPR2 NPR3 NPSR1 NPY1R NPY2R NPY4R NPY5R NRCAM NRP1 NRP2 NRSN1 NRXN1 NRXN2 NRXN3 NT5E NTRK1 NTRK2 NTRK3 NTSR1 NTSR2 OGFR OLR1 OPRD1 OPRK1 OPRL1 OPRM1 OR1G1 ORAI2 OSMR OXTR P2RY12 P2RY14 PDGFRA PDGFRB PECAM1 PHEX PLA2R1 PLAUR PLD2 PLGRKT PLSCR4 PLXNA1 PLXNA2 PLXNA3 PLXNA4 PLXNB1 PLXNB2 PLXNB3 PLXNC1 PLXND1 PRLHR PRLR PROCR PROKR1 PROKR2 PTCH1 PTCH2 PTGDR PTGDR2 PTGIR PTH1R PTH2R PTPRB PTPRF PTPRG PTPRM PTPRS PTPRU PTPRZ1 PVR QRFPR RAMP1 RAMP2 RET RHAG RHBDL2 ROBO1 ROBO2 ROBO3 ROBO4 ROR1 ROR2 RPSA RTN4R RTN4RL1 RXFP1 RXFP2 RXFP3 RXFP4 RYK S1PR1 SCARB1 SCARF1 SCN5A SCN8A SCTR SDC1 SDC2 SDC3 SDC4 SELE SELL SELP SLC16A2 SLC37A1 SLC40A1 SMO SORCS3 SORL1 SORT1 SSTR1 SSTR2 SSTR3 SSTR4 SSTR5 ST14 STRA6 TACR1 TACR2 TACR3 TBXA2R TEK TFR2 TFRC TGFBR1 TGFBR2 TGFBR3 THBD TIE1 TLR2 TLR4 TLR5 TLR6 TLR9 TMEM222 TMEM67 TMPRSS6 TNFRSF10A TNFRSF10B TNFRSF10C TNFRSF10D TNFRSF11A TNFRSF11B TNFRSF12A TNFRSF13B TNFRSF13C TNFRSF14 TNFRSF17 TNFRSF18 TNFRSF19 TNFRSF1A TNFRSF1B TNFRSF21 TNFRSF25 TNFRSF4 TNFRSF6B TNFRSF8 TNFRSF9 TRAF2 TREM2 TRHR TSHR TSPAN1 TYRO3 TYROBP UNC5A UNC5B UNC5C UNC5D UTS2R VIPR1 VIPR2 VLDLR VTCN1 XCR1 ZNRF3

Column: Table_2.xlsx-zemin_zhang_et_al-Ligand
Caption: supported by at least two resources for subsequent analysis (35–39) ( Figure S1A , **Table S2**)  Ligand-receptor resources  Click here for additional data file
Genes (683): A2M AANAT ACE ADAM10 ADAM12 ADAM15 ADAM17 ADAM2 ADAM23 ADAM28 ADAM9 ADCYAP1 ADIPOQ ADM ADM2 AFDN AGRN AGRP AGT AHSG ALB AMELX AMELY AMH ANGPT1 ANGPT2 ANGPT4 ANGPTL1 ANGPTL3 ANOS1 ANXA1 APLN APOB APOD APOE APP AREG ARF1 ARTN ASIP AVP AZGP1 BDNF BGN BMP10 BMP15 BMP2 BMP3 BMP4 BMP5 BMP6 BMP7 BST1 BTC BTLA C1QA C1QB C1QTNF1 C1QTNF5 C3 C4A C4B C4BPA C5 CALCA CALCB CALR CAMP CCK CCL1 CCL11 CCL13 CCL14 CCL15 CCL16 CCL17 CCL18 CCL19 CCL2 CCL20 CCL21 CCL22 CCL23 CCL24 CCL25 CCL26 CCL27 CCL28 CCL3 CCL3L1 CCL3L3 CCL4 CCL5 CCL7 CCL8 CCN1 CCN2 CD14 CD160 CD2 CD226 CD24 CD244 CD27 CD28 CD34 CD40 CD40LG CD55 CD5L CD70 CD80 CD84 CD96 CDH1 CEL CFH CGA CGN CHAD CLCF1 CNTF CNTN2 CNTN4 COL11A1 COL14A1 COL18A1 COL1A1 COL1A2 COL2A1 COL3A1 COL4A1 COL4A2 COL4A3 COL4A4 COL4A5 COL4A6 COL5A1 COL5A2 COL5A3 COL8A1 COL9A1 COL9A2 COL9A3 COLQ CORT CP CPAMD8 CRH CRIPTO CRP CRTAM CSF1 CSF2 CSF3 CSH1 CSH2 CSHL1 CTF1 CTHRC1 CTLA4 CUBN CX3CL1 CXCL1 CXCL10 CXCL11 CXCL12 CXCL13 CXCL16 CXCL2 CXCL3 CXCL5 CXCL6 CXCL8 CXCL9 DCN DEFB1 DEFB103A DEFB103B DEFB4A DEFB4B DHH DKK1 DKK2 DLK1 DLK2 DLL1 DLL4 EBI3 EDA EDA2R EDAR EDIL3 EDN1 EDN2 EDN3 EFEMP1 EFEMP2 EFNA1 EFNA2 EFNA3 EFNA4 EFNA5 EFNB1 EFNB2 EFNB3 EGF EPGN EPO EREG F10 F11 F12 F13A1 F2 F7 F8 F9 FAS FASLG FAT4 FBLN1 FBLN2 FBN1 FCN2 FGA FGB FGF1 FGF10 FGF13 FGF16 FGF17 FGF18 FGF19 FGF2 FGF20 FGF21 FGF22 FGF23 FGF3 FGF4 FGF5 FGF6 FGF7 FGF8 FGF9 FGG FGL1 FLT3LG FN1 FSHB GAL GALP GAS6 GAST GCG GDF11 GDF2 GDF5 GDF6 GDF7 GDF9 GDNF GH1 GH2 GHRH GHRL GIP GNAI2 GNAS GNB3 GNRH1 GNRH2 GPC3 GPHA2 GPI GRP GSTP1 GUCA2A GUCA2B GZMB HAS2 HAVCR1 HAVCR2 HBEGF HCRT HEBP1 HGF HLA-A HLA-B HLA-C HLA-E HLA-G HMGB1 HP HRAS HRG HSP90AA1 HSPG2 IAPP ICAM1 ICAM2 ICAM3 ICAM4 ICAM5 ICOS IFNA1 IFNA10 IFNA13 IFNA14 IFNA16 IFNA17 IFNA2 IFNA21 IFNA4 IFNA5 IFNA6 IFNA7 IFNA8 IFNB1 IFNG IFNL1 IFNL2 IFNL3 IFNW1 IGF1 IGF2 IGFBP4 IGFL1 IGFL2 IGFL3 IHH IL10 IL11 IL12A IL12B IL13 IL15 IL16 IL17A IL17B IL17F IL18 IL19 IL1A IL1B IL1RN IL2 IL20 IL21 IL22 IL23A IL24 IL25 IL27 IL3 IL31 IL34 IL38 IL4 IL5 IL6 IL7 IL9 INHA INHBA INHBB INHBC INS INSL3 INSL5 ITGB3BP ITIH2 JAG1 JAG2 KISS1 KITLG KLK3 KNG1 KRTAP4-12 L1CAM LACRT LAMA1 LAMA2 LAMA3 LAMA5 LAMB1 LAMB2 LAMC2 LCN1 LCN2 LEFTY2 LEP LGALS3BP LHB LIF LIN7C LIPC LIPH LPA LPL LRP1B LRPAP1 LTA LTB LTBP1 LTBP3 LTBR LTF LY86 LY9 MADCAM1 MATN1 MBL2 MDK MEPE MFAP2 MFAP5 MFGE8 MFNG MIA MLN MMP1 MMP12 MMP13 MMP2 MMP7 MMP9 MST1 MSTN MUC1 MUC2 MUC7 MYOC NAMPT NCAM1 NDP NGF NID1 NID2 NLGN1 NLGN2 NLGN3 NMB NMS NMU NODAL NPB NPFF NPNT NPPA NPPB NPPC NPS NPVF NPW NPY NRG1 NRG2 NRG3 NRG4 NRTN NTF3 NTF4 NTN1 NTN3 NTN4 NTNG1 NTNG2 NTS NXPH1 NXPH2 NXPH3 OBP2A OLFM2 OMG ORM1 OSM OSTN OXT PCSK9 PDAP1 PDCD1 PDGFA PDGFB PDGFC PDGFD PDYN PENK PF4 PGF PIGF PIP PLA2G10 PLAT PLAU PLG PLTP PMCH PNOC PODXL PODXL2 POMC PON2 PPBP PPY PRL PRLH PRND PROC PROK1 PROK2 PROS1 PRSS23 PSAP PSEN1 PSPN PTDSS1 PTGS2 PTH PTH2 PTHLH PTMA PTN PYY QRFP RAET1E RARRES2 RBP3 RBP4 RELN REN RGMA RGMB RIMS1 RIMS2 RLN1 RLN2 RLN3 RNASE2 RPH3A RPS19 RSPO1 RSPO2 RSPO3 RSPO4 RTN4 S100A8 S100A9 SAA1 SCGB1A1 SCGB3A1 SCGB3A2 SCT SELPLG SEMA3A SEMA3B SEMA3C SEMA3D SEMA3E SEMA3F SEMA3G SEMA4A SEMA4B SEMA4C SEMA4D SEMA4F SEMA4G SEMA5A SEMA6A SEMA6D SEMA7A SERPINA1 SERPINA7 SERPINC1 SERPINE1 SERPINE2 SERPING1 SFRP1 SFTPA1 SFTPA2 SHANK1 SHBG SHH SLAMF1 SLAMF6 SLAMF7 SLIT1 SLIT2 SLIT3 SORBS1 SOST SPINK1 SPINT1 SPP1 SST SYTL3 TAC1 TAC3 TAC4 TCTN1 TF TFPI TG TGFA TGFB1 TGFB2 TGFB3 TGM2 THBS1 THBS2 THPO TIGIT TIMD4 TIMP1 TIMP2 TIMP3 TNC TNF TNFRSF10A TNFRSF10B TNFRSF10C TNFRSF10D TNFRSF11A TNFRSF11B TNFRSF12A TNFRSF13B TNFRSF13C TNFRSF14 TNFRSF17 TNFRSF18 TNFRSF1A TNFRSF1B TNFRSF25 TNFRSF4 TNFRSF6B TNFRSF8 TNFRSF9 TNFSF10 TNFSF11 TNFSF12 TNFSF13 TNFSF13B TNFSF14 TNFSF15 TNFSF18 TNFSF4 TNFSF8 TNFSF9 TRH TSHB TSLP UCN UCN2 UCN3 ULBP2 UTS2 UTS2B VASP VCAM1 VCAN VEGFA VEGFB VEGFC VEGFD VIM VIP VTN VWF WNT1 WNT11 WNT2 WNT3 WNT3A WNT4 WNT5A WNT7A WNT7B XCL1 XCL2 YARS1 ZG16B ZP3

Column: Table_2.xlsx-zemin_zhang_et_al-Receptor
Caption: supported by at least two resources for subsequent analysis (35–39) ( Figure S1A , **Table S2**)  Ligand-receptor resources  Click here for additional data file
Genes (623): ABCA1 ACKR1 ACKR2 ACKR3 ACKR4 ACKR5 ACVR1 ACVR1B ACVR1C ACVR2A ACVR2B ACVRL1 ADCY1 ADCYAP1R1 ADGRB2 ADGRG1 ADGRL1 ADGRL2 ADIPOR1 ADIPOR2 ADORA1 ADORA2B ADRA2A ADRA2B ADRB2 ADRB3 AGR2 AGTR1 AGTR2 ALK AMFR AMHR2 APCDD1 APLNR APLP2 AQP1 ART1 ASGR1 ASGR2 ATP1A3 ATP6AP2 ATRN AVPR1A AVPR1B AVPR2 AXL BAMBI BCAM BDKRB1 BDKRB2 BEX3 BMPR1A BMPR1B BMPR2 BOC BRS3 BTLA C3AR1 C5AR1 C5AR2 CACNA1C CADM1 CALCR CALCRL CANX CATSPER1 CAV1 CCKAR CCKBR CCR1 CCR10 CCR2 CCR3 CCR4 CCR5 CCR6 CCR7 CCR8 CCR9 CCRL2 CD151 CD160 CD177 CD180 CD19 CD1B CD27 CD274 CD28 CD36 CD4 CD40 CD40LG CD44 CD46 CD47 CD48 CD5 CD53 CD63 CD70 CD72 CD74 CD79A CD80 CD81 CD82 CD84 CD86 CD9 CD93 CDH10 CDH5 CDH7 CDON CELSR1 CFTR CHRM1 CHRM3 CLDN2 CLDN4 CLEC4M CMKLR1 CMKLR2 CNR1 CNTFR CNTN1 CNTNAP1 CNTNAP2 COL13A1 CR1 CRHR1 CRHR2 CRLF1 CSF1R CSF2RA CSF2RB CSF3R CSPG4 CX3CR1 CXCR1 CXCR2 CXCR3 CXCR4 CXCR5 CXCR6 DCBLD2 DCC DCHS1 DDR1 DDR2 DPP4 DRD2 DYSF EDA EDA2R EDAR EDNRA EDNRB EGFR ENG EPHA1 EPHA2 EPHA3 EPHA4 EPHA5 EPHA6 EPHA7 EPHA8 EPHB1 EPHB2 EPHB3 EPHB4 EPHB6 EPOR ERBB2 ERBB3 ERBB4 ERG28 F11R F2R F2RL1 F2RL2 F2RL3 F3 FAP FAS FASLG FCER1A FCGR1A FGFR1 FGFR2 FGFR3 FGFR4 FGFRL1 FLT1 FLT3 FLT4 FPR1 FPR2 FPR3 FSHR FTH1 FXYD6 FZD1 FZD10 FZD2 FZD3 FZD4 FZD5 FZD6 FZD7 FZD8 FZD9 GALR1 GALR2 GALR3 GCGR GFRA1 GFRA2 GFRA3 GFRA4 GHR GHRHR GHSR GIPR GLP1R GLP2R GNRHR GP1BA GP9 GPC1 GPC4 GPC5 GPER1 GPIHBP1 GPR135 GPR151 GPR37 GPR37L1 GPR39 GPR75 GRIN2C GRIN2D GRM1 GRM5 GRPR GUCY2C GUCY2D HAVCR1 HCRTR1 HCRTR2 HHIP HJV HMMR HRH4 HTR2A HTR2C HTR6 ICOSLG IFNAR1 IFNAR2 IFNGR1 IFNGR2 IFNLR1 IGF1R IGF2R IGFLR1 IL10RA IL10RB IL11RA IL12RB1 IL12RB2 IL13RA1 IL13RA2 IL15RA IL17RA IL17RB IL17RC IL18R1 IL18RAP IL1R1 IL1R2 IL1RAP IL1RAPL1 IL20RA IL20RB IL21R IL22RA1 IL22RA2 IL23R IL27RA IL2RA IL2RB IL2RG IL31RA IL36R IL3RA IL4R IL5RA IL6R IL6ST IL7R IL9R INSR ITGA1 ITGA10 ITGA11 ITGA2 ITGA2B ITGA3 ITGA4 ITGA5 ITGA6 ITGA7 ITGA8 ITGA9 ITGAD ITGAE ITGAL ITGAM ITGAV ITGAX ITGB1 ITGB2 ITGB3 ITGB4 ITGB5 ITGB6 ITGB7 ITGB8 JMJD6 KCNA3 KCND1 KCND2 KCNJ10 KCNJ15 KCNJ4 KDR KEL KIR2DL1 KIR2DL3 KIR2DL4 KIR2DS4 KIR3DL1 KIR3DL2 KISS1R KIT KLB KLRC1 KLRC2 KLRD1 KLRK1 KREMEN1 KREMEN2 LAMP1 LDLR LEPR LGALS9 LGR4 LGR5 LGR6 LHCGR LIFR LILRA3 LILRB1 LILRB2 LINGO1 LMBR1L LPAR1 LPAR2 LPAR3 LPAR4 LRP1 LRP11 LRP2 LRP4 LRP5 LRP6 LRP8 LRRC4 LRRC4C LSR LTA LTB LTBR LY9 MAG MARCO MAS1 MC1R MC2R MC3R MC4R MC5R MCAM MCHR1 MCHR2 MERTK MET MFRP MLNR MMP24 MPL MRGPRX1 MRGPRX2 MST1R MTNR1A MTNR1B MUSK NCSTN NECTIN1 NECTIN2 NECTIN3 NECTIN4 NEO1 NGFR NMBR NMUR1 NMUR2 NOTCH1 NOTCH2 NOTCH3 NOTCH4 NPBWR1 NPBWR2 NPFFR1 NPFFR2 NPR1 NPR2 NPR3 NPSR1 NPY1R NPY2R NPY4R NPY5R NRCAM NRP1 NRP2 NRSN1 NRXN1 NRXN2 NRXN3 NT5E NTRK1 NTRK2 NTRK3 NTSR1 NTSR2 OGFR OLR1 OPRD1 OPRK1 OPRL1 OPRM1 OR1G1 ORAI2 OSMR OXTR P2RY12 P2RY14 PDCD1LG2 PDGFRA PDGFRB PECAM1 PHEX PLA2R1 PLAUR PLD2 PLGRKT PLSCR4 PLXNA1 PLXNA2 PLXNA3 PLXNA4 PLXNB1 PLXNB2 PLXNB3 PLXNC1 PLXND1 PRLHR PRLR PROCR PROKR1 PROKR2 PTCH1 PTCH2 PTGDR PTGDR2 PTGIR PTH1R PTH2R PTPRB PTPRF PTPRG PTPRM PTPRS PTPRU PTPRZ1 PVR QRFPR RAMP1 RAMP2 RET RHAG RHBDL2 ROBO1 ROBO2 ROBO3 ROBO4 ROR1 ROR2 RPSA RTN4R RTN4RL1 RXFP1 RXFP2 RXFP3 RXFP4 RYK S1PR1 SCARB1 SCARF1 SCN5A SCN8A SCTR SDC1 SDC2 SDC3 SDC4 SELE SELL SELP SEMA4A SLAMF1 SLAMF6 SLAMF7 SLC16A2 SLC37A1 SLC40A1 SMO SORCS3 SORL1 SORT1 SSTR1 SSTR2 SSTR3 SSTR4 SSTR5 ST14 STRA6 TACR1 TACR2 TACR3 TBXA2R TEK TFR2 TFRC TGFBR1 TGFBR2 TGFBR3 THBD TIE1 TIMD4 TLR2 TLR4 TLR5 TLR6 TLR9 TMEM222 TMEM67 TMPRSS6 TNF TNFRSF10A TNFRSF10B TNFRSF10C TNFRSF10D TNFRSF11A TNFRSF11B TNFRSF12A TNFRSF13B TNFRSF13C TNFRSF14 TNFRSF17 TNFRSF18 TNFRSF19 TNFRSF1A TNFRSF1B TNFRSF21 TNFRSF25 TNFRSF4 TNFRSF6B TNFRSF8 TNFRSF9 TNFSF10 TNFSF11 TNFSF12 TNFSF13 TNFSF13B TNFSF14 TNFSF15 TNFSF18 TNFSF4 TNFSF8 TNFSF9 TRAF2 TREM2 TRHR TSHR TSPAN1 TYRO3 TYROBP UNC5A UNC5B UNC5C UNC5D UTS2R VIPR1 VIPR2 VLDLR VTCN1 XCR1 ZNRF3
